Source: Rummagene, which extracts columns of genes from supplementary tables. Genes are given as human symbols even where the study used another organism, and not in the table's order.

Genes (6): POU5F1, DUX4, SOX2, NANOG, OCA2, PARP1
Column: NIHMS2109655-supplement-5.pdf-5-T_1

Genes (8): SCARF2, CSRP1, ANXA3, ARL8B, SLC1A3, LGALS1, ANXA2, TFRC
Column: NIHMS2109655-supplement-5.pdf-6-Unnamed_5

Paper: PMC12541798
